Paper: PMC10786713
Source: Rummagene, which extracts columns of genes from supplementary tables. Genes are given as human symbols even where the study used another organism, and not in the table's order.

Column: 41388_2023_2884_MOESM8_ESM.xlsx-Sheet1-Unnamed_2
Caption: 17.4% of total cells were CAFs (e.g., PDGFRα positive) (Supplementary Fig. S4H, Supplementary Table **6**)  Supplemental Table 6
Genes (11): COL11A1 COL12A1 COL14A1 COL1A1 COL1A2 COL21A1 COL2A1 COL3A1 COL4A1 COL5A1 COL9A3
